Source: Rummagene, which extracts columns of genes from supplementary tables. Genes are given as human symbols even where the study used another organism, and not in the table's order.

Genes (91): DUSP2, ACP1, PTPRE, CDC25C, PTEN, PTPN18, PTP4A3, MTMR7, DUSP6, INPP4B, EPM2A, TPTE, PTPRN, TNS3, PTPRM, PTP4A2, MTMR8, SBF2, PTPRJ, DUSP15, DUSP19, DUSP18, PTPN6, DUSP9, DUSP23, PTPRR, PTPN23, DUSP16, SSH1, MTM1, STYX, MTMR3, SBF1, SSH3, PTP4A1, PTPN12, PTPRF, PTPMT1, PTPRA, PTPRO, PTPN21, CDKN3, PTPRT, PTPRN2, DUSP4, MTMR10, MTMR6, DUSP11, PTPN1, DUSP21, MTMR1, TPTE2, DUSP7, PTPRH, DUSP1, PTPRK, MTMR9, PTPN11, PTPN3, CDC25B, PTPN22, DUSP28, PTPN14, DUSP5, DUSP10, DUSP3, TNS1, PTPRG, INPP4A, DUSP14, PTPN9, TNS2, PTPN13, CDC14A, MTMR4, DUSP22, SSH2, MTMR11, DUSP26, CDC25A, MTMR2, PTPN20, CDC14B, PTPRU, PTPRQ, PTPN7, RNGTT, DUSP8, PTPRD, PTPRS, MTMR12
Column: v1.xml-Table_1-Gene

Paper: PMC8158066
